Source: Rummagene, which extracts columns of genes from supplementary tables. Genes are given as human symbols even where the study used another organism, and not in the table's order.

Genes (46): RPLP0 IL4R STAT1 STAT3 CXCL1 IL6 FLG S100A9 IL13 IFNG CXCL10 MMP12 IL10 CCL13 IL31RA KRT16 CCL22 CCL18 S100A12 IL37 S100A7 IL32 PI3 IL4 CCL26 IL9 CCL20 CCL5 CCL11 IL23A OSM IL5 IL22 JAK2 IL1B IL17A OSMR CCL17 PPL IL2 CXCL2 IL31 CXCL9 FOXP3 S100A8 IL15
Column: JDV-39-1750-s003.docx-0-18S

Paper: PMC12466102
